Paper: PMC5947841
Source: Rummagene, which extracts columns of genes from supplementary tables. Genes are given as human symbols even where the study used another organism, and not in the table's order.

Column: jpr-11-935.nxml--Controls
Caption: The demographics of control and CRPS patientsC1C2C3C4C5C6C7C8C9C10C11C12C13C14C15C16
Genes (10): C7 C3 SUPT20H PLAC8 C12orf57 C6 C9 C4A C2 C5
